Paper: PMC10234048
Source: Rummagene, which extracts columns of genes from supplementary tables. Genes are given as human symbols even where the study used another organism, and not in the table's order.

Column: 12906_2023_3990_MOESM1_ESM.xlsx-Table_S4-Table_S4_Detailed_information_on_the_stroke_pathogenic_genes
Caption: A total of **1**  Additional file 1
Genes (1963): A2M, ABCA1, ABCA4, ABCB1, ABCB6, ABCC1, ABCC11, ABCC3, ABCC6, ABCC8, ABCD1, ABCD2, ABCD3, ABCG1, ABCG2, ABCG8, ABHD2, ABO, ACACA, ACAN, ACAT1, ACCS, ACD, ACE, ACE2, ACHE, ACKR3, ACOT4, ACOT7, ACOX1, ACP5, ACR, ACSM3, ACSS2, ACTA2, ACTB, ACTBL2, ACTG1, ACTG2, ACVRL1, ACYP2, ADA2, ADAM10, ADAM17, ADAMTS1, ADAMTS13, ADAMTS2, ADAMTS3, ADAMTS4, ADAMTS5, ADAMTS7, ADCY9, ADCYAP1, ADD1, ADH1B, ADH1C, ADIPOQ, ADIPOR2, ADM, ADORA1, ADORA2A, ADRA1A, ADRA2A, ADRA2B, ADRA2C, ADRB1, ADRB2, AGA, AGBL1, AGBL2, AGER, AGO2, AGR2, AGRP, AGT, AGTR1, AGTR2, AGXT2, AHR, AHSA1, AHSG, AIF1, AIFM1, AIM2, AIMP2, AK1, AK3, AKAP1, AKR1A1, AKR1B1, AKT1, ALB, ALCAM, ALDH1A2, ALDH1L1, ALDH2, ALDH7A1, ALG1, ALOX12, ALOX15, ALOX5, ALOX5AP, ALPK3, AMACR, AMBP, AMH, ANG, ANGPT1, ANGPT2, ANGPT4, ANGPTL1, ANGPTL3, ANGPTL4, ANK1, ANK2, ANKRD1, ANKS1B, ANO1, ANPEP, ANTXR2, ANXA1, ANXA2, AOC2, AOC3, AP2B1, APAF1, APBB3, APC, APCDD1, APELA, APEX1, APH1A, APLN, APLNR, APOA1, APOA5, APOB, APOC3, APOD, APOE, APOH, APOL1, APOM, APP, APRT, AQP1, AQP4, AQP9, AR, ARC, ARCN1, AREG, ARG1, ARHGEF10, ARHGEF5, ARID4B, ARL6IP6, ARMC9, ARR3, ARRB2, ARSA, ARTN, ASB3, ASCL1, ASIC1, ASIC3, ASIC5, ASPG, ATAD1, ATF3, ATF4, ATF6, ATG7, ATM, ATP1A3, ATP2B1, ATP5MK, ATP6V1H, ATRX, ATXN2, AVP, AXL, AZGP1, AZIN2, B2M, BACE1, BAD, BARD1, BAX, BAZ1B, BBS2, BCAN, BCAR1, BCHE, BCKDHA, BCL11A, BCL2, BCL2A1, BCL2L13, BCO2, BDNF, BECN1, BEST1, BGLAP, BHMT, BID, BIRC5, BMAL1, BMP4, BMP7, BNIP3, BNIP3L, BRAP, BRCA1, BRCA2, BRD4, BRD8, BRS3, BSG, BTBD8, BTG3, C10orf143, C11orf96, C1QTNF9, C1S, C1orf52, C3, C3AR1, C4B, C5, CA3, CA8, CACNA1A, CACNA1C, CACUL1, CACYBP, CAD, CALCA, CALD1, CALHM1, CALM1, CALR, CALU, CAMK2A, CAMKK2, CAP1, CAP2, CAPN1, CAPN10, CAPN2, CARD8, CARMIL1, CARS1, CARTPT, CASP1, CASP2, CASP3, CASP6, CASP7, CASP8, CASP9, CASQ1, CASR, CAST, CASZ1, CAT, CAV1, CAV2, CBFA2T2, CBS, CCDC102B, CCDC88A, CCHCR1, CCL11, CCL19, CCL2, CCL23, CCL25, CCL3, CCL4, CCL4L1, CCL4L2, CCL5, CCL7, CCR2, CCR5, CCR6, CCS, CD14, CD163, CD200, CD200R1, CD28, CD34, CD36, CD38, CD40, CD40LG, CD44, CD46, CD47, CD55, CD59, CD68, CD69, CD74, CD86, CDC25A, CDC42, CDC5L, CDCA5, CDH13, CDK2AP2, CDK5, CDK5R1, CDK6, CDKAL1, CDKN1A, CDKN1B, CDKN2A, CDKN2B, CDKN2C, CDKN3, CDNF, CEACAM1, CEACAM20, CEACAM3, CEACAM5, CEACAM7, CEBPB, CEBPD, CEBPZ, CELSR1, CELSR2, CENPV, CEP20, CERT1, CES1, CETN1, CETP, CFH, CFLAR, CGA, CHAT, CHD3, CHD7, CHD8, CHDH, CHERP, CHI3L1, CHIT1, CHM, CHMP2B, CHRM3, CHRNA4, CIITA, CILP2, CIRBP, CITED2, CKLF, CKMT2, CLDN1, CLDN5, CLDN7, CLEC16A, CLEC1B, CLOCK, CLU, CMPK1, CNR1, CNR2, COASY, COL11A2, COL17A1, COL18A1, COL1A2, COL3A1, COL4A1, COL4A2, COMT, COPS5, COX5A, COX7A2L, COX8A, CP, CPB1, CPB2, CPOX, CRCP, CREB3L1, CRH, CRHBP, CRHR1, CRIP1, CRIP3, CRISP2, CRK, CRLF2, CRMP1, CROT, CRP, CRTC1, CRYAB, CRYGD, CRYZ, CSE1L, CSF1R, CSF2, CSF3, CSF3R, CSPG4, CSRP3, CST3, CTLA4, CTNNB1, CTNND1, CTSL, CUBN, CUX1, CX3CL1, CX3CR1, CXADR, CXCL1, CXCL10, CXCL12, CXCL14, CXCL16, CXCL2, CXCL3, CXCL8, CXCR1, CXCR2, CXCR3, CXCR4, CXCR6, CYBA, CYBB, CYFIP1, CYP11B2, CYP19A1, CYP1A1, CYP24A1, CYP2B6, CYP2C19, CYP2C8, CYP2C9, CYP2D6, CYP2E1, CYP2J2, CYP2R1, CYP3A4, CYP3A5, CYP4A11, CYP4F12, CYP4F2, DAB1, DAPK1, DAPK2, DBP, DCDC2, DCLK3, DCN, DCX, DDAH1, DDAH2, DECR1, DEFB1, DEFB104A, DEFB104B, DEFB4A, DEFB4B, DENR, DHCR24, DHX40, DIAPH2, DKK1, DLD, DLG2, DLG4, DLL4, DMD, DMRT1, DMXL2, DNASE1, DNER, DNM1L, DNMT3A, DNMT3B, DOCK7, DPP4, DPYSL2, DRAM1, DRD1, DSPP, DTNA, DUOX1, DUOX2, DUSP14, DVL1, DYNLL1, DYRK1A, EBI3, ECE1, EDA, EDIL3, EDN1, EDN2, EDN3, EDNRA, EDNRB, EEF1A1, EEF1A2, EFNA5, EFNB2, EGF, EGFL7, EGLN1, EGR1, EGR2, EGR4, EHMT1, EIF2AK3, EIF2S1, ELANE, ELAVL2, ELK1, ELN, EMG1, ENDOU, ENG, ENHO, ENO2, ENPEP, ENPP1, ENSA, ENTPD1, EPAS1, EPB41L4B, EPCAM, EPHA4, EPHB2, EPHB4, EPHX2, EPN1, EPO, ERBB4, ERCC2, ERCC4, ERCC5, ERCC6, ERMP1, ERN1, ESD, ESR1, ESR2, ETS1, ETV3, EXOSC3, EXOSC6, EZH2, F10, F11, F11R, F12, F13A1, F2, F2R, F2RL3, F3, F5, F7, F8, F9, FABP1, FABP2, FABP4, FADD, FADS1, FADS2, FAF1, FAIM2, FAM20C, FANCC, FAP, FARP1, FAS, FASLG, FASTK, FBLN1, FBN2, FCGR1A, FCGR2A, FCGR3A, FCGR3B, FCN1, FCN2, FES, FFAR4, FGA, FGB, FGF1, FGF13, FGF19, FGF2, FGF21, FGF23, FGFR1, FGFR4, FGG, FHL1, FHL5, FLAD1, FLG, FLNA, FLVCR1, FMNL2, FMO3, FN1, FOLH1, FOS, FOXC1, FOXF2, FOXJ1, FOXK2, FOXM1, FOXO3, FOXP3, FPR2, FSTL3, FTO, FUNDC2, FUS, FUT1, FXN, FXYD1, FXYD5, G6PD, GABPA, GABRA6, GADD45B, GADL1, GAL, GAL3ST1, GALNT2, GALNT3, GAP43, GAPDH, GART, GAS6, GATA1, GATA3, GATA4, GATM, GBA3, GBE1, GCA, GCG, GCH1, GCHFR, GCKR, GCLC, GDE1, GDF10, GDF11, GDF15, GDNF, GEM, GET1, GFAP, GFRA1, GGCX, GGT1, GGTLC1, GGTLC3, GH1, GHR, GHRH, GHRL, GHSR, GIP, GIPR, GJA1, GJA4, GLA, GLI2, GLO1, GLP1R, GNAS, GNB3, GNE, GNLY, GOLGA6A, GOLGB1, GORASP1, GOT2, GP1BA, GP6, GP9, GPER1, GPI, GPR17, GPR37, GPR42, GPR65, GPT, GPX1, GPX3, GPX4, GRAP2, GRHL1, GRIA2, GRIK2, GRIN1, GRIN2A, GRIN2B, GRIN2C, GRINA, GRK2, GRM1, GRM2, GRN, GRPEL1, GSDME, GSK3B, GSN, GSR, GSTA1, GSTM1, GSTM2, GSTO1, GSTO2, GSTT1, GSTZ1, GTF2I, GTPBP1, GUCY1A1, GYPC, GZMB, H1-3, HABP2, HACD1, HADHA, HAMP, HAS2, HAVCR1, HBA1, HBA2, HBB, HBEGF, HCLS1, HCRT, HDAC1, HDAC2, HDAC3, HDAC4, HDAC5, HDAC6, HDAC8, HDAC9, HDLBP, HECTD1, HECTD4, HES1, HFE, HGF, HIF1A, HJV, HK1, HK2, HLA-A, HLA-B, HLA-C, HLA-DPA1, HLA-DPB1, HLA-DQB1, HLA-DRB1, HLA-DRB3, HLA-G, HMGB1, HMGCR, HMOX1, HMOX2, HNF1A, HNRNPU, HOMER1, HOMER2, HP, HPGDS, HPS4, HPSE, HPSE2, HPX, HRH1, HSPA12A, HSPA12B, HSPA1A, HSPA1B, HSPA1L, HSPA2, HSPA4, HSPB1, HSPB2, HSPB3, HSPD1, HSPG2, HTR1A, HTR1D, HTR2A, HTR2B, HTR2C, HTR3D, HTR4, HTRA1, HTRA2, HVCN1, IAPP, ICAM1, ID2, IDE, IDO1, IDS, IDUA, IFIT3, IFNAR1, IFNAR2, IFNB1, IFNG, IFNGR2, IGF1, IGF1R, IGFALS, IGFBP3, IGFBP7, IGSF1, IKBKB, IKZF5, IL10, IL10RA, IL10RB, IL11, IL12A, IL12B, IL13, IL15, IL16, IL17A, IL17B, IL17RC, IL18, IL18R1, IL18RAP, IL1A, IL1B, IL1R1, IL1RN, IL2, IL20, IL21, IL22, IL23A, IL25, IL2RB, IL33, IL33R, IL34, IL37, IL4, IL4R, IL5, IL6, IL6R, IL6ST, IL7R, IL9, ILF3, IMPA2, IMPACT, INPP5D, INPP5K, INPPL1, INS, INSRR, INTS4, INTS5, INTU, IQCB1, IRAK1, IRAK4, IRF1, IRF2BP2, IRF3, IRF4, IRF5, IRF6, IRF9, IRS1, ITGA2, ITGA2B, ITGA4, ITGA5, ITGAL, ITGAM, ITGAV, ITGB2, ITGB3, ITM2B, ITPK1, ITPR2, ITSN1, JAK2, JAK3, JPH3, JUN, JUNB, KALRN, KANK2, KCNIP4, KCNJ11, KCNJ13, KCNK1, KCNK17, KCNK2, KCNK3, KCNMA1, KCNQ1, KCTD7, KDM2B, KDR, KEAP1, KHSRP, KIF16B, KIF1A, KIF1B, KIF26B, KIF6, KIR2DS1, KIR2DS2, KIR3DL1, KIR3DL2, KL, KLF11, KLF2, KLK1, KLK3, KLK4, KLK6, KLKB1, KNG1, KRT18, KRT20, KRT7, KTN1, LAD1, LAMA5, LAMC2, LAMP2, LAMTOR2, LBP, LCN2, LCP1, LDHC, LDLR, LEP, LEPR, LGALS1, LGALS2, LGALS3, LGALS3BP, LGALS9, LIF, LIFR, LIG4, LILRB1, LIMK1, LIPC, LLGL2, LNPEP, LOC102724197, LOX, LOXL1, LPA, LPAR2, LPL, LRCH1, LRG1, LRIT1, LRP1, LRP4, LRP6, LRRC3B, LRRC4, LRRC8A, LRRFIP1, LRSAM1, LSR, LTA, LTA4H, LTB4R, LTB4R2, LTC4S, LYPD4, LYVE1, MADCAM1, MADD, MAFB, MAG, MAGEB5, MAL, MAML2, MAML3, MAMLD1, MAN2B2, MANF, MAOA, MAOB, MAP2, MAP2K1, MAP2K4, MAP3K11, MAP3K5, MAP3K7, MAP6, MAP9, MAPK1, MAPK14, MAPK3, MAPK8, MAPK8IP1, MAPK8IP2, MAPT, MARCHF1, MARCHF10, MARCHF7, MARCKSL1, MARK2, MARK4, MARS1, MAS1, MASP1, MASP2, MAT1A, MATN2, MBL2, MBP, MBTPS1, MC4R, MCEMP1, MCF2L2, MCIDAS, MCL1, MCU, MDK, MDM2, MDM4, ME1, MEN1, MEPE, MET, METTL18, MFAP1, MFGE8, MFN2, MGAM, MGLL, MICAL2, MIF, MINDY3, MINDY4, MIP, MKS1, MLC1, MLKL, MLXIPL, MMAB, MMD, MMEL1, MMP1, MMP10, MMP12, MMP14, MMP2, MMP26, MMP3, MMP7, MMP8, MMP9, MMRN1, MMUT, MNAT1, MOAP1, MOCOS, MOG, MOK, MOS, MPIG6B, MPL, MPO, MRAS, MRC1, MRPL18, MRPL4, MRS2, MS4A1, MS4A4A, MSC, MSR1, MSRB3, MSTN, MT-CO1, MT-CO2, MT-CYB, MT1A, MT1B, MT1E, MT1F, MT1G, MT1H, MT1M, MT1X, MT2A, MT3, MTAP, MTG1, MTHFR, MTNR1A, MTOR, MTR, MTRR, MUC16, MUC2, MUL1, MUSK, MVK, MYDGF, MYH14, MYH15, MYH6, MYO5A, MYO6, MZB1, MZF1, NAA25, NAAA, NAALADL2, NAE1, NAMPT, NANS, NBEAL1, NBN, NCAM1, NCS1, NDFIP1, NDRG2, NDRG3, NDUFAB1, NDUFC2, NEDD4L, NEDD9, NEFL, NEIL1, NES, NEURL1, NEUROG2, NEUROG3, NFE2L2, NFKB1, NFKBIA, NGB, NGF, NGFR, NHS, NINJ1, NINJ2, NKRF, NKX2-5, NLN, NLRC4, NLRP12, NLRP3, NME1, NMNAT1, NNMT, NNT, NOD1, NOD2, NOG, NOP2, NOP53, NOS1, NOS1AP, NOS2, NOS3, NOSTRIN, NOTCH1, NOTCH3, NOTCH4, NOX4, NOX5, NPAS4, NPC1, NPEPPS, NPPA, NPPB, NPR3, NPTN, NPTXR, NPY, NPY1R, NQO1, NR1H3, NR1I2, NR1I3, NR2C2, NR3C1, NR3C2, NR4A1, NR4A2, NR4A3, NRAS, NRDC, NRG1, NRGN, NRP1, NSUN5, NT5C, NT5E, NTF3, NTF4, NTN1, NTN4, NTNG1, NTNG2, NTRK2, NUBP1, NUP42, OCLN, ODC1, OGG1, OLIG1, OLR1, OMG, OPA1, OPN1LW, OPN1MW, OPN1MW2, OPN1MW3, OPRK1, OPRM1, OR10A4, ORAI1, ORM1, OSM, OTULIN, P2RX4, P2RX7, P2RY1, P2RY12, P2RY2, P4HB, PACC1, PADI4, PAEP, PAICS, PAK3, PALS1, PAM, PANX1, PAOX, PAPPA, PAPPA2, PARK7, PARP1, PATJ, PAWR, PC, PCDH7, PCDHGA3, PCSK1, PCSK6, PCSK9, PCYT1A, PDC, PDCD10, PDCD11, PDCD1LG2, PDE11A, PDE3A, PDE4A, PDE4D, PDE4DIP, PDE5A, PDGFB, PDGFD, PDGFRA, PDGFRB, PDIA5, PDIK1L, PDLIM5, PDXP, PEAR1, PECAM1, PELI1, PER2, PF4, PFKFB3, PFN1, PGF, PHACTR1, PHB1, PHF14, PHF20L1, PIAS1, PIK3C2B, PIK3CA, PIK3CB, PIK3CD, PIK3CG, PIK3R1, PIN1, PINK1, PITX2, PKD1L3, PKM, PKNOX2, PLA2G15, PLA2G1B, PLA2G2A, PLA2G4A, PLA2G6, PLA2G7, PLAA, PLAG1, PLAT, PLAU, PLCG1, PLD1, PLEKHM2, PLG, PLIN1, PLK2, PLP1, PLPP3, PLVAP, PLXNA2, PLXNB1, PMAIP1, PMF1, PMF1-BGLAP, PNN, POLDIP2, POLG, POLK, POMC, PON1, PON2, PON3, POR, POSTN, POTEM, POU2F1, POU2F3, PPARA, PPARD, PPARG, PPARGC1A, PPBP, PPIA, PPID, PPIF, PPIG, PPP1R15A, PPP1R1B, PPP1R42, PRDX1, PRDX2, PRDX5, PRDX6, PREP, PRG3, PRH1, PRH2, PRKAA2, PRKAG2, PRKAR1A, PRKCA, PRKCD, PRKCH, PRKD1, PRKG1, PRL, PRNP, PROC, PROCR, PROK2, PROM1, PROS1, PROZ, PRPF8, PRRC2A, PRSS21, PRSS55, PRX, PSAT1, PSD, PSD4, PSEN1, PSG2, PSIP1, PSMA6, PSMB7, PSMB9, PSMD4, PSMD9, PSRC1, PTCRA, PTEN, PTGDR, PTGER1, PTGER2, PTGER4, PTGES, PTGIR, PTGIS, PTGS1, PTGS2, PTH, PTHLH, PTMA, PTPA, PTPN22, PTPRB, PTPRC, PTPRD, PTPRF, PTPRG, PTPRZ1, PTX3, PVALB, PVR, PYCARD, QRICH2, QTRT1, RAB11FIP1, RAB4A, RAB7B, RABEP2, RABGEF1, RAC1, RAF1, RAG1, RAMP1, RAMP2, RAP1A, RAPGEF3, RAPGEF5, RAPSN, RARRES2, RASA1, RASGRF2, RASIP1, RBM14, RBM14-RBM4, RBM45, RBM8A, RBP4, RBPMS, RCAN1, RCBTB1, RCOR1, REEP5, REG1A, RELA, REM1, REN, RENBP, REST, RETN, RFC1, RGMA, RGMB, RGS5, RGS7, RHO, RHOT1, RHOT2, RIPK1, RIPK3, RMC1, RMDN1, RMDN2, RMDN3, RNASE2, RNASE3, RNF130, RNF146, RNF19A, RNF213, RNF43, RNGTT, RNLS, RNPS1, ROBO3, ROCK1, ROCK2, ROPN1, ROS1, RPL28, RPP14, RPS20, RPS6KB1, RPSA, RRAD, RTCA, RTEL1, RTL1, RTN1, RTN4, RTN4R, RUNX1, RUVBL2, RXRA, RYR1, RYR3, S100A1, S100A10, S100A11, S100A12, S100A5, S100A8, S100A9, S100B, S1PR1, SAA1, SAA2, SACM1L, SAMHD1, SARS1, SARS2, SCAF1, SCARA5, SCD, SCLY, SCN2A, SCT, SDC1, SDC4, SDF4, SELE, SELENBP1, SELENOP, SELENOS, SELL, SELP, SELPLG, SEMA3A, SEMA3E, SEMA4D, SEMA5A, SEMA5B, SEMA6A, SEMA7A, SEPTIN1, SERGEF, SERP1, SERPINA3, SERPINA5, SERPINA6, SERPINA9, SERPINB2, SERPINB6, SERPINC1, SERPINE1, SERPINE2, SERPINF1, SERPINF2, SERPING1, SERPINH1, SERPINI1, SESN2, SETD2, SETMAR, SF3B6, SFPQ, SFTPA1, SGCA, SGK1, SGSM3, SH2B2, SH2B3, SH3BP4, SH3GLB1, SH3PXD2A, SH3RF1, SHBG, SHC1, SHCBP1, SHH, SHMT1, SI, SIGLEC7, SIGMAR1, SIK3, SIRT1, SIRT2, SIRT3, SIRT5, SIRT6, SLA2, SLC11A2, SLC12A2, SLC12A3, SLC12A5, SLC17A3, SLC17A5, SLC19A1, SLC1A2, SLC20A2, SLC23A1, SLC23A2, SLC25A1, SLC25A14, SLC26A11, SLC26A5, SLC2A1, SLC30A3, SLC33A1, SLC35A1, SLC39A8, SLC40A1, SLC44A2, SLC4A1, SLC52A2, SLC5A2, SLC5A4, SLC6A1, SLC6A11, SLC6A13, SLC6A4, SLC7A13, SLC8A1, SLC8A2, SLC8A3, SLC9A1, SLCO1A2, SLCO1B1, SLPI, SMAD1, SMAD2, SMAD3, SMAD4, SMARCA1, SMARCA4, SMCP, SMIM10L2A, SMIM10L2B, SMN1, SMN2, SMO, SMOX, SMPD1, SMS, SMUG1, SMURF2, SNAP91, SNCA, SNCAIP, SNRNP70, SNW1, SOAT1, SOCS1, SOCS3, SOD1, SOD2, SOD3, SORBS1, SORT1, SOX10, SOX2, SOX9, SPAG11A, SPAG11B, SPDEF, SPECC1, SPG7, SPHK2, SPHKAP, SPIDR, SPIN1, SPINK2, SPIRE1, SPIRE2, SPP1, SPSB4, SPTBN5, SPZ1, SQSTM1, SRA1, SRC, SREBF1, SREBF2, SRF, SRR, SRSF3, SRXN1, SS18L1, SSB, SST, SSTR4, ST8SIA4, STAP2, STAR, STAT1, STAT3, STAT4, STAT5A, STAT5B, STAT6, STC1, STIM1, STIP1, STK11, STK26, STK39, STPG4, STS, SUB1, SUGP1, SULT1E1, SUMO2, SUMO3, SYBU, SYK, SYNGAP1, SYS1, SYT1, TAC1, TAF8, TAL1, TAOK1, TARDBP, TAS2R50, TAT, TBC1D9, TBL1X, TBPL1, TBX1, TBX3, TBXAS1, TCF21, TCF3, TCF7L2, TCFL5, TCN2, TEAD1, TEK, TERF2IP, TERT, TET3, TFDP1, TFPI, TFPI2, TGFA, TGFB1, TGFBI, TGFBR1, TGFBR2, TGFBR3, TGM2, TH, THBD, THBS1, THEMIS, THY1, TICAM1, TIGAR, TIMD4, TIMP1, TIMP2, TIMP3, TIMP4, TINAGL1, TIPE2, TLR2, TLR3, TLR4, TLR5, TLR7, TLR8, TLX2, TM7SF2, TMBIM6, TMED9, TMEM132A, TMEM54, TMSB4X, TNC, TNF, TNFAIP3, TNFAIP6, TNFRSF10A, TNFRSF10B, TNFRSF11A, TNFRSF11B, TNFRSF12A, TNFRSF13B, TNFRSF1A, TNFRSF1B, TNFRSF25, TNFRSF9, TNFSF10, TNFSF11, TNFSF12, TNFSF12-TNFSF13, TNFSF14, TNFSF4, TNKS, TNNI3, TNNT2, TNR, TNXB, TOLLIP, TOMM7, TP53, TP53INP1, TP63, TPPP, TPSG1, TRA, TRAF1, TRAF2, TRAF3, TRAF3IP2, TRAF6, TRAT1, TREM1, TREM2, TREX1, TRH, TRIB1, TRIM13, TRIM21, TRIM27, TRIM29, TRIM47, TRIM69, TRIM9, TRPC1, TRPC6, TRPM2, TRPM4, TRPM6, TRPM7, TRPS1, TRPV1, TRPV3, TRPV4, TSACC, TSKU, TSLIG3A, TSLP, TSPAN10, TSPAN15, TSPAN2, TSPAN31, TSPAN33, TSPO, TSPYL6, TTC19, TTC7B, TTR, TUBA1B, TUBB1, TUG1, TULP2, TXN, TXNIP, TXNRD2, TYMP, TYMS, TYRP1, UBE2K, UBE2L3, UBE2V1, UBE2Z, UBIAD1, UBQLN1, UBR3, UBR5, UCHL1, UCN, UCP2, UGCG, UGT1A1, UGT2B4, ULK1, UMOD, UNC45B, UNG, UPK3B, UPP1, UROD, USF1, USP14, USP18, UTRN, VAMP8, VASH1, VASP, VCAM1, VCAN, VDR, VEGFA, VEGFB, VEGFD, VGF, VIM, VIP, VKORC1, VPS35, VPS51, VSIG4, VSNL1, VTN, VWF, WAS, WDFY4, WDHD1, WDR12, WIPF2, WLS, WNK1, WNK3, WNT2B, WNT3, WNT3A, WNT5A, WRN, XBP1, XDH, XKR6, XPNPEP1, XPR1, XRCC1, XRN1, XYLB, YME1L1, ZBTB16, ZC3H12A, ZC3HC1, ZC4H2, ZCCHC14, ZCCHC8, ZEB1, ZFHX3, ZFP36, ZFYVE9, ZGLP1, ZHX2, ZMYM2, ZNF208, ZNF566, ZNF880, ZPR1

Column: 12906_2023_3990_MOESM1_ESM.xlsx-Table_S10-Unnamed_1
Caption: A total of **1**  Additional file 1
Genes (23): ABCB1, ALPL, BCL2, BCL2A1, CA2, CA5B, CTDSP1, CYP1B1, FOLH1, GLTP, HSD17B14, JUN, KAT2B, LDHA, LDHB, LY96, MAOB, MCL1, MIF, NR2F2, PRKCH, PTGS2, SLC1A2
